Paper: PMC7031230
Source: Rummagene, which extracts columns of genes from supplementary tables. Genes are given as human symbols even where the study used another organism, and not in the table's order.

Column: 41467_2020_14670_MOESM5_ESM.xlsx-Sheet1-GeneID
Caption: From all animals in Macaque study no. **1**  Supplementary Data 1
Genes (61): ALDH16A1 BAG3 CD82 CDT1 CIITA COL5A3 CXCR3 DNAJB6 DYRK1B E2F8 EGR2 EHD4 EPN1 FGFR1OP2 FGR FOSL2 FYB1 GPNMB HIC1 IFI27 IFIT2 IRF4 KRAS LFNG LMNA LYSMD4 MCM5 MKI67 MT-CO2 MYBL2 MYO1F NCAPG NOXO1 NT5DC2 NUAK2 OSM PABIR2 PCDH1 PDXK RBM46 RGS3 RIN2 SEMA4A SERPINE1 SH2D2A SINHCAF SPI1 SPPL2B ST6GALNAC5 TK1 TLR2 TMEM184B TMEM273 UBQLN4 VEGFA ZBP1 ZNF121 ZNF483 ZNF541 ZNF555 ZNF787

Column: 41467_2020_14670_MOESM7_ESM.xlsx-Sheet1-ID
Caption: determine the effect of checkpoint blockade on CD4+ T cell transcriptional networks (Supplementary Fig. **3**)  Supplementary Data 3
Genes (79): ACKR3 ALDH16A1 APOL6 ARHGAP29 AURKB BCL7A CCNA2 CCNB2 CDCA3 CDCA8 CDKN3 CDT1 CENPM CHTF18 CXCL3 CXCR3 DEPDC1 DHX58 DMAP1 DRC11 E2F1 E2F2 EGLN3 ETV7 EXO1 EXPH5 FCHO2 FOXM1 GOLIM4 HOPX IFI27 IFI44 IFI44L IL12RB1 IL15 IL1B IRF4 IRF7 IRF9 ISG15 KCNK1 KCNK5 KIF15 KIF23 LCP1 LGALS1 MCM2 MCM3 MCM5 MKI67 MSC MX1 MYBL2 MYO1F NCAPG NCF4 NPDC1 NUF2 OASL PBK POC1A PPEF1 PTMS REC8 RGS3 RRM2 SECTM1 SINHCAF SLC29A1 SMIM43 STX2 SYNJ2 TK1 TRIB1 TYMS VDR XAF1 ZBP1 ZFP1

Column: 41467_2020_14670_MOESM6_ESM.xlsx-Sheet1-ID
Caption: checkpoint blockade on CD4+ T cell transcriptional networks (Supplementary Fig. 3A). We identified 74, 1**2**  Supplementary Data 2
Genes (104): ACSL1 ALDH16A1 APH1A ARHGDIA ARID5A ARSJ ATP1B1 BAG3 BAMBI BHLHE40 C1QTNF1 CD101 CD69 CHEK1 CHRNE CIITA CMTM7 COG7 CSF1 CST7 CXCL3 CXCR3 DDX6 DNAJB4 DNAJC17 DUSP4 DYRK1B EGLN3 EGR2 EHD4 EPN1 ETS2 EXPH5 FASLG FCF1 FGFRL1 FOXP3 FSCN1 FYB1 GALNT6 HEY1 HSPA2 IER5L IFNG IRF2BPL IRF4 JHY KCNA2 KCNK13 KLF2 KLHL28 KRAS LAP3 LIMA1 LMNA LTBP4 MAN2B2 MIDN MSC MYO1H NAF1 NDRG1 NEDD9 NKG7 NUMBL NXPH4 ODC1 OSM OSR2 PCBD2 PCDH1 PLPBP RARA RBM38 RGS16 RGS3 RNF44 RTKN2 RTL6 S100A9 SDE2 SEMA4A SEMA7A SERPINA1 SERPINB8 SERPINE1 SH2D2A SLA SLC25A24 SLC25A32 SLC4A11 SLC6A8 SMIM8 TGFB1 TMEM273 TMT1A TNFSF14 TTLL10 VDR WDR1 ZBTB3 ZNF541 ZNF555 ZNF787
